Paper: PMC4108790
Source: Rummagene, which extracts columns of genes from supplementary tables. Genes are given as human symbols even where the study used another organism, and not in the table's order.

Column: 12864_2013_6268_MOESM6_ESM.docx-0-Gene
Caption: (Applied Biosystems, Foster City, CA) was utilized to validate miRNAs, and normalized using murine SNORD**6**  Additional file 6: Table S3: Sequences (5′–3′) of forward and reverse primers for real-time quantitative RT-PCR of selected genes. (DOCX 13 KB)
Genes (18): APLNR, EREG, MMP8, GDF6, SOX4, ESM1, FST, IGFBP6, TGFBR3, RAD51, CTHRC1, NTN4, PLAT, FGF1, ANGPTL4, GADD45G, FAT4, CDC25C
